Source: Rummagene, which extracts columns of genes from supplementary tables. Genes are given as human symbols even where the study used another organism, and not in the table's order.

Genes (509): ABCA10, ABCA13, ABCB1, ABCC9, ACHE, ACTN2, ADAMTS16, ADAP1, ADARB2, ADTRP, AFAP1L2, AFF2, AK7, AKR1B15, AKR1C2, AKR1D1, ALDH8A1, ALDOC, ALOXE3, ALPP, ANGPT2, ANKRD1, ANKRD55, APLF, ARAP2, ARHGDIB, ARHGEF37, ARSL, ASF1B, ASIC4, ATAD2B, ATF3, ATP12A, ATP6V0D2, ATXN3L, B4GALT6, BCAS1, BEND6, BEST3, BHLHE40, BHLHE41, BICD2, BIN1, BIRC3, BMF, BMP2, BNIP3, BRAF, BUB1B-PAK6, C11orf68, C1QTNF1, C3orf52, C4orf36, CA9, CASP7, CASZ1, CCDC144A, CCDC181, CCL2, CCL3, CCL4, CCL5, CCNL1, CD163, CD163L1, CD22, CD274, CD300LB, CD34, CDC14A, CDC42BPG, CDH18, CDH23, CDK14, CDKN2C, CEND1, CERKL, CFAP43, CFAP54, CFAP57, CGNL1, CHGB, CHI3L2, CHRM3, CIART, CILK1, CLDN4, CLEC4M, CLIC2, CLK4, CMPK2, CNFN, CNKSR3, CNN2, CNTN6, COL17A1, COL19A1, COL4A1, COL6A3, CPA4, CPEB1, CPEB2, CPEB3, CPNE5, CPXM1, CREB3L1, CREB5, CREBRF, CRY1, CRY2, CSDC2, CSF2, CSRNP1, CXCL1, CXCL11, CXCL3, CYLD, CYTH4, DCN, DDI2, DDIT3, DDX60, DES, DHRS2, DHX58, DMC1, DNAH17, DNAJB5, DNALI1, DPP6, DUSP2, DUSP8, EBF4, ECSCR, EFCAB9, EFEMP1, EGR1, EGR2, EGR3, EGR4, EIF4H, ENO3, EPHB1, ERO1B, ESPN, EVA1B, EVI2A, EXOC3L2, EXOC3L4, FABP7, FAIM2, FAM153A, FAM162A, FAM167B, FBXO8, FCRLA, FGF2, FGFBP1, FHL2, FLNC, FLRT2, FNIP1, FNIP2, FOS, FOSB, FOXF1, FRMD1, FRMPD4, FTH1, G3BP2, GANAB, GBP5, GBP6, GDAP1, GEM, GGT5, GJC2, GNAZ, GOLGA8B, GORAB, GPR17, GRB10, H1-2, H2AC12, H2AC6, H3C13, H3C4, H3C7, H4C16, H4C4, H4C5, H4C6, HABP4, HAP1, HDAC11, HDAC9, HEBP1, HERC5, HES2, HFE, HIPK2, HLF, HOXD10, HRCT1, HRH4, HRNR, HS6ST3, HSPB3, HSPB8, ICAM4, ID2, IER2, IFI44, IFIH1, IFIT1, IFIT2, IFIT3, IFITM10, IFNB1, IFNL1, IFNL2, IFNL3, IGF2, IGFN1, IKZF2, IL11, IL1B, IL1R1, IL32, IL33R, ILDR2, IMPA2, INS-IGF2, INSC, IRGM, ISG15, ITGA1, ITGA4, ITGAL, ITGAM, JAKMIP2, JUNB, KBTBD8, KCNH5, KCNJ10, KCNN1, KCNV1, KDELR3, KDM6B, KHDRBS2, KLF10, KLF15, KLF4, KLRC4-KLRK1, KLRK1, KREMEN1, KRT14, KRT83, LDB2, LDLRAP1, LINS1, LIPF, LITAF, LONRF3, LPAR6, LPP, LSP1, LUM, LVRN, MACC1, MAFF, MAP3K7CL, MAPK10, MAST4, MATN2, MICAL2, MICOS13, MMP19, MNMIP1, MT1X, MYOM3, MYPN, N4BP3, NAV2, NAV3, NCF2, NEURL3, NFE2, NFKB2, NFKBIB, NFKBIE, NIPAL4, NMRK1, NOCT, NOLC1, NPFFR2, NR1D1, NR1D2, NR4A3, NR5A2, NTRK3, NYAP1, OASL, OGFR, OLFML2A, OLFML3, OMG, OR8D2, OSGIN1, OTUD1, P4HA3, PAK6, PATE3, PATL2, PBDC1, PCSK1N, PCYT1B, PDE11A, PDE4B, PDGFB, PDX1, PELI1, PELI2, PER2, PGA3, PGC, PGM5, PHOSPHO1, PINLYP, PLA2G4C, PLD6, PLEK2, PMAIP1, POTEG, POU6F1, PPFIA4, PPP1R14A, PPP1R15A, PPP2R2B, PPY, PRDM13, PRDX1, PRELP, PRKAA2, PROX1, PTGER4, PTGES, PTGIR, PTGS2, PTPRB, RAB9A, RASSF5, RCSD1, RELL2, RFPL4A, RGS5, RIGI, RILP, RIMKLA, RIMS3, RNASET2, RND1, RNF6, RPL7L1, RSAD2, RTL9, RUNDC3B, S1PR3, SALL1, SCARA3, SCN3A, SEC14L4, SEMA3E, SERINC2, SERTAD1, SETD7, SETX, SH3RF2, SHC3, SHOC1, SIGLEC9, SLAMF7, SLC12A8, SLC16A6, SLC16A9, SLC22A1, SLC25A25, SLC25A41, SLC25A45, SLC27A6, SLC29A3, SLC30A1, SLC30A3, SLC41A2, SLC4A8, SLC68A1, SLCO5A1, SNAP25, SNAPC1, SP8, SPHK1, SPIB, SPMAP2L, SPMIP9, SSR1, SSUH2, STEAP3, STX11, SUSD2, SYP, SYT3, SYTL1, TAFA3, TAGLN3, TAP1, TAPBPL, TCN1, TEF, TET3, TEX46, TFPI2, THSD7A, TKTL1, TM4SF18, TMEM145, TMEM216, TMEM239, TMEM255A, TMEM265, TMEM51, TMT1A, TNFAIP3, TNFRSF10D, TNFRSF9, TNS1, TP53I11, TPM4, TRAF1, TRIM67, TRMT13, TRPC4, TSLP, TSPAN11, TSPAN2, TUBAL3, UBA7, UCP2, UPK3B, VSIR, WNT9A, ZBTB10, ZBTB2, ZC3H12A, ZC3HAV1, ZEB2, ZFP36, ZNF100, ZNF112, ZNF141, ZNF155, ZNF160, ZNF17, ZNF184, ZNF197, ZNF214, ZNF222, ZNF254, ZNF256, ZNF267, ZNF284, ZNF343, ZNF354A, ZNF416, ZNF430, ZNF433, ZNF44, ZNF440, ZNF441, ZNF442, ZNF45, ZNF468, ZNF485, ZNF554, ZNF555, ZNF556, ZNF57, ZNF597, ZNF616, ZNF627, ZNF670, ZNF671, ZNF675, ZNF681, ZNF697, ZNF708, ZNF714, ZNF763, ZNF764, ZNF765, ZNF79, ZNF804A, ZNF84, ZNF841, ZNF844, ZNF91, ZNF92, ZNF93, ZP4, ZW10
Column: 40164_2023_395_MOESM2_ESM.xlsx-Supplementary_Table_S1-Supplementary_Table_S1_Differentially-expressed_genes_in_response_to_LINP1_depletion
Caption: of LINP1 in cSCC should be quite different from the role depicted in TNBC [**2**]  Additional file 2: Table S1. Differentially expressed genes in response to LINP1 depletion

Paper: PMC10012465
